Gene lists read by software from the paper's tables and supplementary files (Rummagene). Names were converted to human gene symbols, whatever the organism studied; row order is not kept.

Genes (698): BRF1, ZNF611, PCDHB6, HNF4A, XYLT1, DOCK5, DGKE, PGC, SFMBT2, TSPOAP1, ZC3H7B, FUT9, CRCP, PPP1R7, GLCCI1, HSPB3, SIM1, ARHGEF39, PPP1R12B, ANK1, TCF3, KCNK3, ALDOA, TBC1D2, PRKAG2, SCEL, SCAF11, KIF6, GUCY2C, TARS1, DSTYK, FAT2, PARD6B, TSGA13, MLLT10, RPUSD3, MTA3, MTMR2, UBE2G2, RPS6KB1, CSHL1, NUMB, LETMD1, SLC26A4, IL1R1, DHCR24, ARHGAP4, EMP2, PHTF1, CCN1, S100Z, H2BC5, ANKRD30B, PBX2, TIE1, SIPA1L3, RIC1, PSMD6, GNA13, ZNF567, CD44, MRC2, FBXO45, SPRR2A, FGF7, TLK1, MTG1, RGS16, PKD1L1, FGD5, GSTA3, ABCA13, TBC1D4, ZNF347, ACP3, FBXL7, SEZ6L, PRKAA1, ODAD2, FBXL17, FCGR2B, SH3TC2, SFTPC, SYNGR2, LMTK2, HES1, PAPPA, GART, GATA4, RNF31, PHLPP1, PRDM7, HIP1, CARD6, ST7L, PTH2R, CGAS, TIMP3, CEP162, NAALAD2, ETV6, WSB1, TIMM8A, BEST1, WTAP, HNF1B, NEXN, ZFY, IL20RA, ZBTB9, ELL, NT5C2, MYO5A, CYTL1, DPH2, RPL35A, TCP11, LRFN3, FCGR2A, BUB3, OSBP2, STK3, AMBP, PADI2, MAPK1IP1L, PPP3CA, TRMT10A, NECTIN2, HOOK2, SOD2, SH3D19, TLE2, SERPINB6, RNF213, CHRDL2, CDC23, SATB2, ZNF584, CPT2, PHOX2A, ZNF207, LARP7, ANXA3, CFAP68, SOX7, NXF2, PRB4, ZNF547, CFC1, FBXL4, RUNDC1, AP3S2, POLR2C, GH1, ZFYVE28, TRIM36, ATL2, PEX11G, FAR1, GPR101, SRSF5, SNRPN, TERF2, GSR, PLCE1, OASL, THRAP3, CD8B, CTSB, FTH1, SLC5A4, C1QC, SLC12A6, COL9A3, DIXDC1, OGN, PACRG, LGALS14, S100A7, VEPH1, HDAC8, TPP2, CLK4, ARHGDIA, SCIN, ACADSB, TMEM234, SSBP3, P2RX2, WNT10A, SLC18A2, CMIP, TFCP2, PLCXD3, SFTPB, RPH3AL, ZMYM2, ALDOB, APLN, HINT3, CD84, N4BP2L2, IFIH1, FARSB, SIGLEC11, CNR1, SEC16B, PDK3, RBM14, DENND2A, TIA1, SHMT2, CPZ, SPPL2B, TRPM1, SCML1, SMURF1, FOXN4, FAM9B, FNDC3B, NCBP2, CDKN2C, NEK1, SMARCA4, ABTB1, SPATA22, WDR17, MFAP3L, HECTD2, RTCB, AURKA, LMBR1, RAD1, BMAL2, CDK9, SULT2B1, GATM, CBR3, ARHGAP32, PRMT8, PSMD10, FCMR, EZH2, KRTAP3-1, EPS8L2, ADAM33, CERS5, PLAG1, ATP8B1, TMEM229B, LRRC17, PLEC, C10orf67, WASL, MX2, ARHGAP9, MGAT2, MAG, CHD2, UBE2E1, CCL1, DHX8, ANKFY1, INO80B, RAD17, BPIFA1, CD3D, FRG2, PCGF2, MSI2, CALD1, DPYD, KATNAL1, RTL3, ZNF582, BTBD9, SMOX, FBXW8, SALL4, KLHL28, ITPRID2, PDE4D, SPAG6, SRSF8, FH, CRAMP1, ZFYVE16, UGT1A10, ASB6, ACSL3, DEFB127, UBA5, HLA-DPB1, ZNF44, PTPRG, EEA1, PNISR, CASP9, MSRA, SLC13A3, DNAI7, GLYAT, RNASEH1, ALDH3B2, CD14, RAB26, POU2F1, TAF8, STXBP4, PDILT, TAFA2, MED16, QPCTL, BRCA1, TFDP3, FURIN, LSR, GNA14, LRRC8B, ANAPC1, POLR2D, CIAPIN1, NLGN3, KLHL14, TROAP, MYDGF, ADRA1A, DCK, NPY1R, CYP1A2, STC1, CD40, DCTN2, RRP15, NOP16, IFT81, FUBP1, DERA, FGF5, C6orf62, GAS1, ZFYVE9, SPTLC2, SEMA3D, FGF14, LMOD2, FAH, EML2, FOXP2, DNAL1, ZNF419, HEMK1, TM9SF3, OGT, CYB5A, CRLF2, TBL1X, FAF1, CDC20, CORO2B, MR1, NFE2L2, PCDHGB7, YARS2, DNAH1, BCLAF1, ORC5, PXT1, TUT7, IMPG1, RARA, CCDC170, RNF135, DOCK10, CTSC, SMG6, NUDCD3, IQGAP3, HFE, TLR7, C8G, RAPGEF6, NOP56, AJUBA, WWP2, CYP24A1, DHODH, NSMCE1, DERL1, PCDHB13, STBD1, RAVER1, GJC2, UGT2B15, TNRC6C, DOK3, TBC1D22A, SOCS4, PDIA2, MYNN, ITGB7, RANBP9, ZNF518A, PTPRN2, HOMER3, MED26, RAX, MAPK12, GDF11, ZNF146, AKAP8, SFPQ, HDHD3, DNTT, EXOSC2, ELOVL5, USP22, DNAJB12, RBM26, ITGA2, NRG1, EDIL3, ESYT1, PTPN5, G2E3, RBM8A, ACTL6A, MACROH2A1, PPAT, NXT2, NSMAF, PLAGL1, CD99L2, FCRL1, MPRIP, HBM, IPO9, PDIA6, PHAX, ZNF479, VPS13C, ZNF286A, CYB561, MDM2, WNT8A, KL, CACNA1S, TUBGCP3, SLAMF8, GP2, PHF5A, TPPP2, PRPF6, PARVG, ELP4, HAP1, LRRC27, BANP, GCGR, FBXL22, DCTD, VAV3, HP1BP3, CADM3, CUL2, TP63, NEIL1, MYO1A, ARHGAP31, ATG2B, NYNRIN, KLHL20, XKR6, ADAMTS15, LTC4S, MYCN, MAOA, USP3, EZR, CKM, MRPS10, UCP2, C2CD5, ZNF81, SLC35G1, SMARCE1, GLIS1, ATP5MC3, PHLDA1, LCTL, GAB2, TSPAN3, CYRIA, TMPRSS2, SS18, ELOC, GRP, RERG, TM6SF1, ATP11C, FMN1, AKAP13, BPIFA3, GZMA, AGAP1, TSPYL1, BCL9, BRD4, PDLIM4, PRRG3, KAZALD1, KRIT1, EXT1, ZNF589, TNK1, RIGI, UQCRC2, RNF130, PDE3A, NEK11, C20orf96, BAD, LUM, KMT2C, CAMK2G, CD58, RIT1, ZFX, ORMDL3, TTLL1, RPUSD2, TYW1, COCH, GLRA2, MAP4K1, FAM120B, HBQ1, MCF2, TRUB2, OAS2, MMAA, FNTB, NAB1, RHOXF1, ZBTB11, COL4A6, ADH5, PTPRB, BNIP1, GLRX5, DOCK6, TGIF2, PAPLN, NSD3, FAM13A, IDUA, SERPINA1, ACAD10, IFT57, SFRP2, ADAMTS16, SH3PXD2B, LPAR3, ADCY2, HOOK3, SOSTDC1, PCF11, STX6, PERP, TCF21, SESN3, ZNF273, NKX3-2, INHBC, SLC66A3, PBRM1, INSM2, RFFL, MITF, CEP43, TPD52, B3GLCT, RO60, XAGE3, KRAS, PHLDB2, NOX1, TATDN2, POLR3F, OTP, GLT8D2, DDAH1, SCUBE3, EPHA6, CLIP1, POM121L2, POU2F2, TTC8, NF1, GNRHR, NSD2, UBE2D2, BICD1, VKORC1L1, KIR3DL2, TUBGCP2, SMARCD2, RABL3, HBP1, GMPS, HYDIN, FYCO1, SLC17A6, TRA, IRX1, SUZ12, FZD3, TRPV2, CASS4, DOLPP1, MBP, C1QTNF3, PPP1R26, TMEM252, GULP1, TMC6, GLCE, KMT2E, ZNF576, HHEX, RNF146, KCNH7, TBCC, USO1, NAV1, ZBTB22, SLC25A24, LUC7L, CXCR5, FLII, MAP3K2, RPE, PUDP, PPP2R3A, SDF2L1, SOAT1, GPR20, UMODL1, PARP6, GHRHR, ABHD1, DZANK1, ADAM17, FKBP11, EGFR, SULT1C2, IL31RA, SLC2A1, UTF1, MFN1, SOX12, NCR2, CLPS, IFITM2, SLAMF1, VDAC3, FCRL3, CR2, GOLM2, LEP, ITSN2, NOB1, COL4A2, SH3GL3, LOC389831, H1-4, PLA2G6, LRR1, SGO2, RNF10, YEATS4, PLEKHA6, GFM2, RBM19, STEAP1, PXYLP1, NUS1, MAP3K3, MYO1E, OXA1L, ANKRD36B, CRTC1, COL9A2, IMPDH1, TULP2, GRIA1, FDFT1, ADGRL3
Column: pone.0000370.s008.xls-Table_S5-Unnamed_1
Caption: of transcripts involved in ion channel and transporter activity were altered by dietary LCPUFA (**Table S5**)  Classification According to Gene Ontology Functions for Brain(0.28 MB XLS)  Click here for additional data file

Genes (335): YEATS4, HLA-DPB1, TTC8, GZMA, DNTT, RNF213, RERG, FZD3, SFTPC, GNA13, FBXL4, TSPYL1, UQCRC2, TGIF2, SLAMF1, MX2, RHOXF1, ADAMTS16, TSPAN3, RNF146, HOOK3, CASS4, TLK1, KL, RAVER1, PCF11, SMARCE1, ODAD2, PCDHB13, HNF1B, STEAP1, EXOSC2, EDIL3, CRLF2, COL9A3, RPE, BTBD9, RPUSD3, SH3TC2, PBX2, CYP24A1, CLIP1, TM6SF1, RIT1, S100Z, SFTPB, RAPGEF6, TRPM1, TUT7, ZNF273, USP3, CTSB, HECTD2, ZNF582, ELOVL5, PTH2R, DNAH1, PXYLP1, ZNF347, STX6, SCML1, CYP1A2, CUL2, DERL1, ZC3H7B, ADAM33, CERS5, ACP3, TIMM8A, IMPG1, ABCA13, DERA, INHBC, FNTB, EPS8L2, ADRA1A, MTA3, OTP, DCTD, ZNF44, ZFYVE28, NRG1, NUMB, MYNN, FYCO1, B3GLCT, SCUBE3, UGT1A10, UBE2E1, QPCTL, CTSC, DOCK10, TNRC6C, HYDIN, NKX3-2, DNAI7, PKD1L1, ZNF584, SATB2, PPP2R3A, VDAC3, KCNK3, IFT57, SCIN, HINT3, KIF6, ACADSB, MMAA, ORMDL3, DPYD, G2E3, SEC16B, WNT8A, CCL1, PTPN5, USP22, STK3, SPTLC2, ADH5, RABL3, ARHGAP4, ACAD10, PERP, PDE4D, ATL2, KIR3DL2, TCP11, SSBP3, TMC6, UMODL1, HHEX, CLK4, GATM, SOD2, UBE2G2, RAD1, LCTL, SLC13A3, PDE3A, BNIP1, GLCE, MRPS10, CD8B, TM9SF3, SCAF11, ANK1, WTAP, SIGLEC11, CORO2B, FCRL3, DCTN2, UBA5, UGT2B15, TIA1, SFRP2, BCLAF1, TTLL1, NAB1, SMURF1, MSI2, TIMP3, DHODH, FMN1, DOCK6, SOCS4, MYO5A, ABTB1, NSMAF, BRCA1, IL31RA, NAALAD2, ZBTB11, POU2F1, WASL, EGFR, ETV6, NUS1, NYNRIN, CHD2, WSB1, FBXW8, LRRC8B, THRAP3, GNRHR, PPP3CA, PDK3, SNRPN, CIAPIN1, ZFYVE9, SLC5A4, SH3GL3, PRDM7, DSTYK, ZNF547, PAPPA, GUCY2C, SUZ12, C1QTNF3, UCP2, RPL35A, ZNF81, GATA4, STBD1, MACROH2A1, GPR101, XYLT1, PLAG1, NOX1, ARHGAP32, GAS1, EEA1, ZNF567, DEFB127, PCDHGB7, RANBP9, SLC25A24, CXCR5, ZNF286A, NXT2, GART, RIGI, ALDOB, ZNF518A, INSM2, SLC35G1, COL4A6, ACSL3, C2CD5, CD58, RTL3, DGKE, SOX12, CD84, TFCP2, MRC2, ZNF611, TBL1X, FGF7, HBP1, ZMYM2, TRIM36, CASP9, LUM, OGN, SEMA3D, GNA14, ZFYVE16, SERPINB6, MYO1A, NFE2L2, ADAM17, FAT2, FTH1, OSBP2, IFIH1, FBXL17, LPAR3, FUBP1, KRAS, RPS6KB1, SFPQ, MSRA, HEMK1, S100A7, PPP1R12B, PTPRG, HSPB3, MFN1, CRCP, RO60, SEZ6L, PHLDA1, NCR2, SFMBT2, LEP, CEP43, NEK1, FCGR2B, GULP1, SESN3, SRSF5, AMBP, DIXDC1, GLYAT, ITPRID2, FCGR2A, KRIT1, ATP8B1, SLC18A2, GLT8D2, SERPINA1, PHTF1, PSMD6, GPR20, BANP, PRKAG2, PLCXD3, FAM9B, ZFX, TRMT10A, YARS2, CYB5A, AURKA, CARD6, FAF1, CR2, CCDC170, CD44, ITGA2, GDF11, CALD1, SLC26A4, RBM26, DHCR24, EML2, TRA, ST7L, HP1BP3, GJC2, SMARCD2, NF1, KMT2E, FBXL7, ZNF207, TARS1, MLLT10, ATP11C, PARD6B, SOX7, TP63, TLR7, KCNH7, NT5C2, FGD5, FOXP2
Column: pone.0000370.s001.xls-Table_S1A-Unnamed_1
Caption: differentially expressed probe sets, whereas 406 ps had no known functions as shown in **Table S1A**  Genes with known function upregulated by L3 (1.00%DHA-0.67%ARA) in Brain(0.16 MB XLS)  Click here for additional data file

Genes (47): ARHGAP9, GOLM2, ANAPC1, ALDOB, PRRG3, ZNF611, NOB1, SPTLC2, UBE2D2, PARP6, FAH, TSPOAP1, TMEM234, NPY1R, SERPINB6, RARA, COL4A6, ADAM33, HES1, RPL35A, STK3, NOP16, BAD, CCN1, TIMM8A, MSI2, TSGA13, C10orf67, PTPRN2, TAFA2, SGO2, ZNF576, GP2, PHAX, UGT1A10, SLC17A6, CFAP68, TNRC6C, HOMER3, GLIS1, HDHD3, FBXL7, ADAM17, MED16, ALDOA, VDAC3, PNISR
Column: pone.0000370.s005.xls-Table_S2-Unnamed_1
Caption: S1A, S1B, S1C, S1D. Probe sets with ≥1.4 fold expression change are presented in **Table S2**  Probe sets showing ≥1.4 fold changes in gene expression(0.02 MB XLS)  Click here for additional data file

Genes (9): ATP8B1, ADAM17, NF1, ZNF611, TIMM8A, LUM, EGFR, FZD3, UCP2
Column: pone.0000370.s006.xls-Table_S3-Table_S3_Primers_and_Probe_Sequences
Caption: S2. Experimental details for nine genes used for confirmatory RT-PCR analysis are presented in **Table S3**  Primers and Probe Sequences(0.02 MB XLS)  Click here for additional data file

Genes (281): GLRA2, CYB561, NEIL1, C1QC, ALDH3B2, SULT1C2, EZH2, TRUB2, TBC1D2, DOK3, ITGB7, SIM1, TLE2, COL4A2, PTPRB, ZNF419, SLC17A6, KMT2C, ANAPC1, WNT10A, TUBGCP2, RNF135, GLRX5, ORC5, TYW1, NOP56, TAF8, SRSF8, ARHGAP9, ADGRL3, FBXL22, TERF2, RPUSD2, ZBTB22, NSD2, MFAP3L, PSMD10, CNR1, STXBP4, PAPLN, NLGN3, CDC23, PEX11G, BUB3, TULP2, SIPA1L3, POLR2C, DZANK1, H2BC5, IL1R1, SULT2B1, MYO1E, DHX8, C8G, MGAT2, PLAGL1, CFC1, RNF130, HNF4A, PHF5A, FCMR, BRD4, SLC12A6, TPD52, TIE1, PDIA6, RNF31, DOLPP1, BICD1, TBC1D4, TCF3, NAV1, RAX, ZNF589, COCH, GFM2, DOCK5, PLCE1, EPHA6, TPP2, AKAP8, SMARCA4, CD40, TSPOAP1, SERPINB6, BPIFA1, PGC, PCDHB6, NSD3, CDK9, NXF2, OGT, PARVG, PRMT8, BRF1, ABHD1, PADI2, PRRG3, OASL, RPH3AL, FH, TMPRSS2, ADCY2, GP2, RBM26, GLIS1, LMOD2, RGS16, BAD, PLA2G6, RBM19, POLR2D, FDFT1, IRX1, KAZALD1, CCN1, USO1, IMPDH1, FARSB, KLHL14, TBC1D22A, FOXN4, IL20RA, PBX2, NEK11, NCBP2, SMG6, HDAC8, HFE, VAV3, NOP16, CLPS, TROAP, FURIN, P2RX2, RAB26, SALL4, SS18, PRPF6, CBR3, SHMT2, PPP1R7, SCEL, MAP3K3, KLHL20, CACNA1S, OXA1L, SOAT1, MAPK12, AP3S2, PDLIM4, AKAP13, KATNAL1, MTMR2, BMAL2, HBM, IFITM2, ATP5MC3, SLC2A1, STC1, DNAJB12, HIP1, CADM3, MDM2, PRKAA1, HBQ1, MTG1, SDF2L1, CDC20, ZNF146, RNF10, PRKAG2, GHRHR, PBRM1, IQGAP3, PLEC, HAP1, MAOA, FCGR2A, TCF21, HOOK2, FLII, MR1, FGF5, PDIA2, MED16, BEST1, TRPV2, SPPL2B, ELOC, GCGR, BCL9, OAS2, IDUA, LTC4S, GMPS, PPAT, ALDOA, ZBTB9, ANK1, FAM120B, AJUBA, FUT9, HDHD3, GRIA1, LMTK2, GRP, NECTIN2, WWP2, COL9A2, ARHGDIA, MCF2, CPT2, RNASEH1, TATDN2, RFFL, ITSN2, KRTAP3-1, PRB4, CKM, GH1, ZNF479, CD3D, PCGF2, NPY1R, POLR3F, GSR, RARA, PHOX2A, IPO9, ZFY, PHLPP1, PTPRN2, TNK1, SMOX, ANKFY1, UTF1, ADAMTS15, FGF14, ACTL6A, CSHL1, RBM8A, ELL, TUBGCP3, NSMCE1, ASB6, CYTL1, CPZ, PDILT, CD14, ANXA3, TBCC, SPAG6, CDKN2C, CAMK2G, POU2F2, FCRL1, HES1, PUDP, FAH, ZNF576, MITF, APLN, TBL1X, MAP3K2, DDAH1, EMP2, MED26, HOMER3, GSTA3, TFDP3, SPRR2A, FKBP11, H1-4, IFT81, MAP4K1, RAD17, KLHL28, LGALS14, BPIFA3, SYNGR2
Column: pone.0000370.s002.xls-Table_S1B-Unnamed_1
Caption: probe sets, whereas 406 ps had no known functions as shown in Table S1A, **S1B**  Genes with known function downregulated by L3 (1.00%DHA-0.67%ARA) in Brain(0.18 MB XLS)  Click here for additional data file

Paper: PMC1847718
